Paper: PMC13550591
Gene lists read by software from the paper's tables and supplementary files (Rummagene). Names were converted to human gene symbols, whatever the organism studied; row order is not kept.

Column: v1.xml-Table_2-Treatment_strategy
Genes (6): KDR, IL6, EGFR, CD38, VEGFA, ERBB2
